Paper: PMC5392399
Source: Rummagene, which extracts columns of genes from supplementary tables. Genes are given as human symbols even where the study used another organism, and not in the table's order.

Column: SCI2017-5651287.nxml--Flow_cytometry_phenotyping_of_hPDLSCs; SCI2017-5651287.nxml--Flow_cytometry_phenotyping_of_hDPSCs; SCI2017-5651287.nxml--Flow_cytometry_phenotyping_of_hGMSCs
Caption: for the expression of stem cell markers. In particular, they showed a positivity for CD1**3**  Cytofluorimetric analysis of hGMSCsAntigenP2CD13CD14CD29CD31CD34CD44CD45CD73CD90CD105CD117CD133CD166CD326HLA-ABCHLA-DRNANOGOCT4SSEA4SOX2
Genes (15): ALCAM, ANPEP, CD14, CD34, CD44, ITGB1, KIT, NANOG, NT5E, PECAM1, POU5F1, PROM1, PTPRC, SOX2, THY1
